Paper: PMC8318003
Gene lists read by software from the paper's tables and supplementary files (Rummagene). Names were converted to human gene symbols, whatever the organism studied; row order is not kept.

Column: Data_Sheet_1.xlsx-工作表1-Unnamed_3
Caption: are preset to be down-regulated and loss of methylation are preset to be up-regulated (**Supplementary Material 2**)  List of 196 differentially methylated regions that were matched to 164 genes  Click here for additional data file
Genes (155): ABI3BP, ACOT8, ADGRE2, ADGRF1, ANO6, AOPEP, APBA2, APC2, ARID1B, ARID3B, ASTN1, ATF7, ATP11A, ATP11B, ATP9B, BAHCC1, BCL11B, BEND7, BHLHE40, BMP4, BRDT, C17orf100, C1QTNF3, C1orf162, C1orf21, CACNB2, CARMIL2, CASP4, CCDC177, CCHCR1, CD9, CDH26, CERS6, CNTFR, CPLX1, CRACR2A, CSGALNACT1, CUX1, CUX2, DBH, DDX10, DEGS2, DGLUCY, DISC1, EIF2AK4, EIF4H, EP400, ERC2, ERI3, FAAP100, FAM168A, FER1L6, FLACC1, FOXP1, FRMD6, GADD45A, GAS7, GASK1B, GNA12, GTF2A1L, HDAC4, HOXA2, HOXA3, HOXA7, HOXD4, HS3ST4, ID1, IL17RA, IL1B, IL21R, JARID2, JMJD1C, KCNH2, KLHL29, KRT7, KRTAP10-6, LAIR1, LCLAT1, LHCGR, LHX5, LIAS, LPIN1, LRCH1, LRMDA, LTBP3, MAD1L1, MALL, MCC, MED31, MFHAS1, MGMT, MSRB2, MYOM2, N4BP2L1, NAV3, NCOR2, NFKBIZ, NIBAN1, NRG4, NTM, NXN, OR10R2, OR51E2, PARD3B, PDZD4, PLXNA4, POSTN, PPIL6, PRKN, PSD3, PTPRN2, PXDC1, RAI14, RAMP1, RAP1GAP2, REN, RIN2, RNASE6, RPL9, RPTOR, SCHIP1, SCOC, SDHAF3, SERPINB6, SGK1, SHB, SLC25A30, SLC6A18, SLC6A3, SLC9D1, SNX21, SORCS2, SPATA13, SPON1, SPRED2, SRPK2, STAMBPL1, STARD13, TAP2, TBXAS1, TENM4, TMEM132D, TMEM229B, TNFRSF19, TNXB, TPO, TRIO, TSPEAR, UNC5B, VCAN, VPS13B, VPS37C, WNT8B, WWOX, YAP1

Column: Data_Sheet_1.xlsx-工作表1-Unnamed_4
Genes (154): ABI3BP, ACOT8, ADGRE2, ADGRF1, ANO6, AOPEP, APBA2, APC2, ARID1B, ARID3B, ASTN1, ATF7, ATP11A, ATP11B, ATP9B, BAHCC1, BCL11B, BEND7, BHLHE40, BMP4, BRDT, C17orf100, C1QTNF3, C1orf162, C1orf21, CACNB2, CARMIL2, CASP4, CCDC177, CCHCR1, CD9, CDH26, CERS6, CNTFR, CPLX1, CRACR2A, CSGALNACT1, CUX1, CUX2, DBH, DDX10, DEGS2, DGLUCY, DISC1, EIF2AK4, EIF4H, EP400, ERC2, ERI3, FAAP100, FAM168A, FER1L6, FLACC1, FOXP1, FRMD6, GADD45A, GAS7, GASK1B, GNA12, GTF2A1L, HDAC4, HOXA2, HOXA3, HOXA7, HOXD4, HS3ST4, IL17RA, IL1B, IL21R, JARID2, JMJD1C, KCNH2, KLHL29, KRT7, KRTAP10-6, LAIR1, LCLAT1, LHCGR, LHX5, LIAS, LPIN1, LRCH1, LRMDA, LTBP3, MAD1L1, MALL, MCC, MED31, MFHAS1, MGMT, MSRB2, MYOM2, N4BP2L1, NAV3, NCOR2, NFKBIZ, NIBAN1, NRG4, NTM, NXN, OR10R2, OR51E2, PARD3B, PDZD4, PLXNA4, POSTN, PPIL6, PRKN, PSD3, PTPRN2, PXDC1, RAI14, RAMP1, RAP1GAP2, REN, RIN2, RNASE6, RPL9, RPTOR, SCHIP1, SCOC, SDHAF3, SERPINB6, SGK1, SHB, SLC25A30, SLC6A18, SLC6A3, SLC9D1, SNX21, SORCS2, SPATA13, SPON1, SPRED2, SRPK2, STAMBPL1, STARD13, TAP2, TBXAS1, TENM4, TMEM132D, TMEM229B, TNFRSF19, TNXB, TPO, TRIO, TSPEAR, UNC5B, VCAN, VPS13B, VPS37C, WNT8B, WWOX, YAP1
